Paper: PMC3687200
Gene lists read by software from the paper's tables and supplementary files (Rummagene). Names were converted to human gene symbols, whatever the organism studied; row order is not kept.

Column: fneur-04-00076.pdf-2-AR
Genes (6): ATN1 ATXN1 ATXN2 ATXN7 COMP HTT

Column: fneur-04-00076.pdf-4-PABPN1
Genes (5): ARX FOXL2 HOXA13 RUNX2 ZIC2

Column: fneur-04-00076.nxml--Gene
Caption: neurological disorders have been known for the past 20 years (La Spada et al., **1**)  Human diseases associated with nucleotide repeat expansions (adapted from Messaed and Rouleau, 2009; Lopez Castel et al., 2010; Matos et al., 2011)ARHTTATN1ATXN1ATXN2ATXN3/MJDCACNA1 AATXN7ATXN17COMPHOXD13PABPN1RUNX2ZIC2HOXA13FOXL2ARXDMPKFXNATXN8PPP2R2BJPH3FMR1FMR2
Genes (21): AFF2 AR ARX ATN1 ATXN1 ATXN2 ATXN7 ATXN8 COMP DMPK FMR1 FOXL2 FXN HOXA13 HOXD13 HTT JPH3 PABPN1 PPP2R2B RUNX2 ZIC2
